Paper: PMC7370880 (part 1 of 2)
Source: Rummagene, which extracts columns of genes from supplementary tables. Genes are given as human symbols even where the study used another organism, and not in the table's order.

Column: supp_gr.254987.119_Supplemental_Table_S1.xlsx-Supplemental_Table_S1A-Unnamed_1
Caption: Supplemental Material
Genes (25): SPAST, SCN2A, KMT2C, POGZ, KDM5B, ANK2, SHANK3, MED13, MECP2, KMT5B, PER2, PHF3, GIGYF1, ASXL3, ARID1B, KDM6B, ANKRD11, HECTD4, WDFY3, ADNP, KMT2A, HIVEP3, CHD8, ASH1L, SYNGAP1

Column: supp_gr.254987.119_Supplemental_Table_S1.xlsx-Supplemental_Table_S1A-Unnamed_3
Caption: Supplemental Material
Genes (16): KCNQ2, ANKRD11, SYNGAP1, PURA, ASXL1, STXBP1, CHD2, HNRNPR, NBEA, SCN1A, CDKL5, IQSEC2, SLC35A2, KMT2A, WDR45, MECP2

Column: supp_gr.254987.119_Supplemental_Table_S1.xlsx-Supplemental_Table_S1A-Unnamed_5
Caption: Supplemental Material
Genes (30): GATAD2B, EHMT1, SRCAP, MED12, TLK2, SETD5, PHIP, ARID1B, PPM1D, SOX5, SYNGAP1, TRIP12, AHDC1, TCF20, SETBP1, CACNA1A, SCN2A, USP9X, DLG4, WAC, KAT6B, ANKRD11, ASXL3, KMT2A, DDX3X, SYNCRIP, NEXMIF, CTNNB1, POGZ, CHD2

Column: supp_gr.254987.119_Supplemental_Table_S1.xlsx-Supplemental_Table_S1A-Unnamed_7
Caption: Supplemental Material
Genes (48): POGZ, MED13L, KMT2A, SCN2A, ARID1B, CREBBP, NSD1, AUTS2, KANSL1, AHDC1, DYRK1A, KAT6A, SMC1A, HDAC8, TAB2, NFIX, HNRNPU, SRCAP, ANKRD11, CNKSR2, SATB2, SETD5, TRIP12, BRPF1, ASXL1, ZC4H2, KDM5B, GATAD2B, ADNP, TCF20, NEXMIF, KAT6B, CASK, TCF4, CHAMP1, EP300, CHD2, WDR45, TBL1XR1, KMT2C, SYNGAP1, ASXL3, CLTC, CTNNB1, FOXP1, WAC, DDX3X, MECP2

Column: supp_gr.254987.119_Supplemental_Table_S1.xlsx-Supplemental_Table_S1A-Unnamed_9
Caption: Supplemental Material
Genes (117): NLRX1, SMARCA4, ADCY3, POGZ, KDM5B, AKAP9, TRRAP, RUFY1, TRAPPC9, PDZD8, NUP188, ATP2B4, HIVEP1, CACNA1H, GSE1, FN1, RELN, SCN2A, SPEN, PHRF1, TET2, KIF13B, PRKAR1B, KLHL25, DENND4A, SRCAP, CEP350, LRP1, SMCHD1, FBN1, SF3B1, APC2, WDR81, PRKCA, BRCA2, ABCA13, TSC2, C2CD3, FCGBP, FRYL, KCNJ6, PAPOLG, BIRC6, RYR1, ZNF880, FAT3, PRRC2C, NEB, UIMC1, AGAP2, DNMT3A, NRXN1, ABCC5, FOXG1, FAT4, EP400, MUC12, FAT1, SNRNP200, CSMD1, RYR2, LAMB1, KMT5B, ANKRD17, UBR2, CSAD, ZNF462, GTF3C1, MYO5A, CNTNAP4, PCNX1, SLC6A1, WDFY3, NUMA1, MDC1, DIS3L2, ANK2, SYNE1, SRRM2, WDFY4, MEGF11, UBR5, ZFPM2, SCN1A, TRIO, METTL16, PIKFYVE, UBR4, AHNAK2, SETD5, MYO1E, KMT2C, ABCA2, EIF4G2, NOTCH3, ZFHX3, PLCG2, CLASP1, KIRREL3, IGF2R, GRIK5, PTEN, DNAH10, TAF6, GAPVD1, CREBBP, OBSCN, LMTK2, CHD2, PRKDC, WDR35, VARS1, GOLGA3, TMEM94, RRP8, DYNC1H1, ZDBF2

Column: supp_gr.254987.119_Supplemental_Table_S1.xlsx-Supplemental_Table_S1A-Unnamed_11
Caption: Supplemental Material
Genes (31): EXPH5, STXBP1, PIK3AP1, CACNA1A, GABRA1, PPP6R2, GABRB3, ALG13, RANGAP1, MECP2, GRIN1, CCND2, SCN8A, TAF1, FOXG1, KCNQ2, FASN, KCNT1, CDKL5, SCN2A, GABBR2, HDAC3, COL4A1, KMT2B, DNM1, DYNC1H1, ANO3, DHDDS, SCN1A, EEF1A2, GNAO1

Column: supp_gr.254987.119_Supplemental_Table_S1.xlsx-Supplemental_Table_S1A-Unnamed_13
Caption: Supplemental Material
Genes (50): GRIN2A, PPP1CB, CTNNA2, KCNQ3, PURA, GRIN1, PLEC, DYNC1H1, TRIO, RANBP17, SLC35A2, TTC7A, NLGN2, RAC1, NAA10, IK, MDN1, SCN8A, PPP2R5D, SMARCA4, PHIP, MED13L, ARID1A, USP7, KDM6B, PHLDB1, AGO2, HECTD1, ATP8A1, CACNA1E, STXBP1, GRIA1, PIK3R1, KIF1A, TCF4, MED12, DGKH, CSNK2A1, HUWE1, FOXG1, KCNQ5, TCF7L2, SCN2A, CERT1, KDM2B, MYT1L, EEF1A2, KCNQ2, TNPO2, CREBBP

Column: supp_gr.254987.119_Supplemental_Table_S1.xlsx-Supplemental_Table_S1A-Unnamed_15
Caption: Supplemental Material
Genes (178): IQSEC2, SETD1B, WNK1, CASK, PURA, CDK13, LRP1, RAB11A, OBSCN, DSCAML1, SUSD4, PTPRT, CHD7, TRIO, NOTCH2, PCDH10, NALCN, KDM6A, EEF1A2, BRAF, DNM1, GABRB3, AFF3, PLEC, ABCC9, HDAC8, TCF4, CACNA1E, KCNB1, DPYSL5, SLC12A2, SOX11, EFTUD2, PRKD1, PPP2R5D, GABRB2, CEP85, MED12, EP300, DNMT3A, LRP1B, EZR, CHD4, PRKG1, HUWE1, KIF26A, COL5A3, RAPGEF3, HK1, CHD2, U2AF2, GNAS, CBL, CAPN15, SMARCA2, SLC22A23, ARHGAP35, PTPN11, CELSR1, TBL1XR1, CRACD, TLK2, TRIOBP, ZC3H13, TAF1, SCN2A, SOX4, HECW2, KAT6A, CNOT3, PRPF8, NAA10, ARHGAP32, SYT1, RERE, CAMK2B, TAOK1, BTF3, ZRANB1, GNAI1, FOXG1, CDKL5, TNS3, DDX3X, GOLGA3, PTPN23, SMARCA4, FBXO11, SMAD4, SEMA6B, CACNA1H, SBF1, KIF1A, KCNQ3, CREBBP, SLC6A1, MPL, ANK3, PDE4DIP, ITPR1, PACS1, SATB2, NIPBL, MECP2, KIF13B, MEF2C, PPP1CB, KMT2D, CYFIP2, PIK3CA, MAP2K1, FASN, TSC2, GNAO1, KMT2A, PLCG2, DLC1, CLASP2, SMC3, DDX60, TULP4, BOD1L1, HIF3A, CSNK2A1, KMT2B, ATP1A3, LAMA5, KCNK3, TUBGCP2, SORL1, CHD3, UPF1, LRRC4C, DIAPH3, FBN2, CACNA1A, IRS2, ABCA13, KDM3A, MED13L, BCL11A, STXBP1, LRP4, CTCF, FOXP1, MAP4K4, ZMYND11, ZSWIM8, PAOX, ZNF467, BAHCC1, ZNF516, DYNC1H1, CERT1, KCNQ2, SOS1, NSD1, GABBR2, PCLO, RYR2, ZBTB20, BAG3, CYP27C1, POLE, RAC1, UNC80, TRRAP, EHMT1, ANK1, ULK4, RYR1, MORC2, APC2, TENM2, SCN8A, DYRK1A, PPP2R1A, PUF60

Column: supp_gr.254987.119_Supplemental_Table_S1.xlsx-Supplemental_Table_S1A-Unnamed_17
Caption: Supplemental Material
Genes (150): FRYL, CCSER2, SAMM50, CSNK1D, STAMBP, WRNIP1, MYO1C, ADARB1, MADD, GBA2, SERBP1, CSNK1G3, ETAA1, TTC7A, CLVS2, LSS, ATRX, SRC, NAV3, CERS4, BCAR3, PPP1R3C, RAPGEF2, CLK4, DPP4, ZNF675, CACNA1H, EPM2AIP1, DYNC2I1, ZNF354A, PIK3CG, SMC5, GLI2, APPBP2, CENPN, AK1, SH3GL1, OTUD4, GRWD1, POP5, STAG3, SART3, CSRNP2, RAD52, NFIC, SLFN11, RBBP8, KDM5B, ASIC3, MRPL48, RB1CC1, DOCK10, SBF2, TOP6BL, CPEB2, TTN, NCKAP1L, EBI3, TBC1D23, TELO2, VIPAS39, DOCK4, ZNF230, MICAL2, SLIT1, BCL2L11, CILK1, ASCC3, ERI2, DOCK1, TTF2, TMEM126B, PIPOX, FN1, ZNF468, TMTC2, LRTOMT, AGPAT3, RNF20, RBMX, GNB1L, DHX15, EPB41L3, BDH1, FBN2, SCYL1, JAKMIP1, CIT, RSRC1, ARHGAP21, SCIN, RHBDL2, PDS5A, JMJD1C, NRROS, CEP290, ATP6V1D, GOLGA4, DHX37, CERS2, NAA20, HNRNPAB, PLOD1, IQGAP2, LZTR1, ANKFY1, NEK3, REEP2, WDR62, RIOK2, MYH10, WWC2, ZBTB33, RABGEF1, TEX2, SNAP91, ITM2C, ABCA3, RPRD1B, YIF1A, DHX57, SCOC, CHN2, TCF12, PRUNE1, VPS13A, ZNF407, ZDHHC11, ADRM1, CYRIA, KCNS3, EIF3G, KLHL21, DOCK2, DDX50, TTLL5, TPRA1, CCDC66, ELMO2, NCOA4, POLR2B, SMAD5, SDHA, USP28, CDK14, SKA2, IARS1, KANK1, NSL1, SLFN13

Column: supp_gr.254987.119_Supplemental_Table_S1.xlsx-Supplemental_Table_S1A-Unnamed_21
Caption: Supplemental Material
Genes (569): CDK5, MEF2D, UBE2I, ZBTB16, EGR3, PER3, MED12, BCL11B, TFAM, APC, PICALM, NKX2-2, ZNF521, PLXND1, ZBTB18, RAD21, PBX4, IL16, ZIC1, CUL2, GATAD2A, HMGB3, HIPK3, ZIC3, SOX2, ZNF365, FBN1, ZHX3, NOTCH4, ADNP, RGS6, KCNH3, RB1CC1, RCAN1, RERE, CHD7, MAFB, YY1, SRCAP, MLLT3, SMARCB1, NEUROD6, AKAP9, YEATS2, ZSCAN2, KRABD4, PDS5B, ANP32A, DEPDC5, RNF112, ZMIZ2, PLXNA3, EMX1, PHF8, ACTR5, ZNF536, NAP1L2, ZEB2, ERCC6, ATXN7, RNPS1, HIVEP2, RUNX1, TGIF1, PEX14, SMARCA2, ZNF827, TCF25, POU3F1, SOX21, HES6, NSD2, FLNA, SMARCA1, TRAK1, BCL9L, MEIS2, HTT, STAT6, PHRF1, NFIA, KCNH2, NR1D2, KMT5B, BCL11A, NFATC3, NR2F2, SOX9, BRD2, ZNF74, SOD2, NR4A2, NFIB, SOX1, TCF20, MBD3, LZTR1, FOXK2, LRPPRC, XBP1, NEUROD2, PBX1, APTX, CHD8, KCNIP1, PURA, TAF5, ATXN3, ELP4, PHF20, FOXP2, HHEX, TRMT1, SP4, CIC, MPRIP, DLX6, SUZ12, THRA, MBD5, ATF7IP, LHX6, DLX5, SETDB1, MNT, FBXO7, TNF, CHD4, CHD2, ZBTB40, ZC3H7B, NFIC, TTF1, SETBP1, ARID1B, LAS1L, TRIM8, PQBP1, TOP2B, GLI2, KLF6, NR2E1, ZNF804A, RARB, MITF, RBPJ, SMARCC2, COIL, SKI, HDAC5, ERBB4, RC3H2, BRD4, HMGXB3, MRTFB, LARP7, MBNL1, NELFA, CTBP1, CUX2, NSD1, CNBP, GTF2IRD2, POLR2A, PAX6, PLXNA2, ZFR, FOXP4, KDM3B, KHDRBS1, GTF3C2, ZMYND11, BMAL1, RORB, DIP2C, AHDC1, TEF, CHD6, BEX1, KDM5C, DVL1, NCOA1, HIVEP1, ABCA2, DLX1, MBNL2, HIC2, PPARD, FBXL19, BAZ1B, DNMT3A, TGFBR1, JMJD1C, NDUFA13, CUL3, MED19, WBP11, DTX1, NFATC4, MINK1, GTF3C1, FAM171B, TBL1X, ZNF292, EGR1, TSHZ1, FUS, MEF2C, ATM, FMR1, MED13L, RLIM, PHC1, FEZF2, SATB2, HLF, SCAPER, BRD1, MED23, SOX4, HAX1, CDKN1C, RUNX2, FRY, RNF135, MECP2, AATF, NR1D1, PPP2R1A, RFC1, SCAF1, PLXNB3, ZFYVE26, FOXP1, DLX2, HDAC8, HIPK2, ZNF385B, FOXG1, ASCL1, ZNF335, GATAD2B, KAT8, HEYL, PDLIM5, ARID5B, ZNF408, SOX11, JARID2, CTDP1, THRB, KMT2B, ARNT2, TSC2, PDE8B, HMGN1, FBXO41, TCF4, IKBKG, ZNF407, MED15, PCNA, FOXO1, NAB2, ZNF704, SPEN, FOS, RFX4, TBP, PLXNB1, KMT2D, APBB2, SOX10, UBE3A, SNIP1, CTNNB1, XPA, ZBTB20, ZBED4, PDCD11, ZNF462, HDAC4, ERCC2, COPS3, EHMT1, PER1, ZNF526, TBR1, RAPGEF4, ZBTB45, DEAF1, SAP130, XRCC3, NCOA2, EPC2, CHD5, TULP4, CAMKK2, RYBP, ZNF41, ARHGEF11, SOX6, RBBP8, ZMAT2, PTEN, ARID2, MED13, ATF6B, SIRT1, NUFIP1, HIPK1, MED17, BCOR, AFF3, HDAC2, CAMTA1, EHMT2, MACF1, TCF7L2, PEG3, NSMCE3, HIVEP3, KLF7, ATMIN, ZFHX4, TLE1, RCOR1, HNRNPUL1, NCS1, CAMTA2, EOMES, PHF6, KDM5B, LHX2, KDM1A, NAA15, RIMS3, MEF2A, NCOR1, OLIG2, NEUROG1, TNRC18, YWHAH, PTCH1, TP53, HDAC1, NR2F1, DOT1L, PER2, RBM27, MAPK8IP1, CRY1, ZNF18, RUFY3, NEUROG2, SORBS2, PLXNA1, USF3, TTF2, ZMIZ1, ZNF106, AFF2, NR3C2, ATRX, EMSY, FXR2, TSC22D1, APBB1, PHF12, SREBF1, MAZ, SALL1, TARDBP, SMAD1, MYCBP2, ATF7, ATXN2, LMX1B, CREM, SLC4A10, SATB1, MAGED1, BRCA2, MBD6, ATF2, SMURF2, GON4L, MID1, FOXO3, MAPK14, PHF2, TRIM32, TAF1C, PRRX1, EP300, CRTC1, ATN1, BTBD6, ATXN1, TRRAP, MAPK1, NPAS3, MEFV, APP, NDN, POU3F3, GTF2I, ARX, POU3F2, OTX1, PARP1, KDM4A, NPAS2, SALL2, ZNF711, CUX1, BIN1, CLOCK, UBE2K, ARID1A, MED16, PKN1, SND1, ARRB1, POLR3B, MYT1L, NR4A3, TBL1XR1, CNOT1, ERBIN, DIDO1, KDM4B, TAF2, ADRB2, SIRT5, AEBP2, SS18L1, ZC3H14, ZC3H4, NCOA6, L3MBTL2, GAS7, ASH1L, MBD2, ERCC8, SUGP1, BTAF1, PLXNB2, KMT5A, NSD3, RGS7, RAI1, UBE2L3, TRIM3, BAZ2A, XPC, TRIP10, SP8, PAXIP1, CC2D1A, THAP8, NEUROD4, KLF13, KLF8, PIKFYVE, ZIC2, CAND1, CRY2, CTCF, ATF5, CBX6, PREX1, ERCC3, CUL4B, CDKN1B, PREX2, SETD1A, CENPT, ENC1, NEUROD1, RXRA, REST, DNMT3B, ATF4, SAMD4B, ZHX2, EP400, SOX5, NR3C1, ZDHHC15, RAB18, ZNF674, BPTF, SETD2, CTNND2, TAF1, TFCP2, TRPS1, ASXL1, PPARGC1A, CBL, POGZ, TRIM9, PCGF6, NFKB1, RORA, NRG1, ZNF384, ZNFX1, CREBBP, RBM10, NCOR2, CHD3, DNMT1, SUPT6H, MBD1, EGR2, HCFC1, SP1, SMARCC1, TLE3, MED14, FGD1, PRR12, KMT2A, TIMELESS, HDAC3, SMARCA4, EMX2, ZNF592, ZDHHC9, NFIX, SMARCA5, VHL, PBRM1, DBX2, KCNH7, TSN, OLIG1, THAP11, FXR1, SOX3, NOP2, WWOX, MBD4, GLI3, SREBF2, KHDRBS2, ETV1, TRIM33, ELF1, ABCG1, RC3H1, KMT2C, ZNF395, SETDB2, CASK, AFF4, ZNF713, KAT6B, MTF1, BMAL2, MYCN, HDAC6, NRIP1, NCALD, CHMP1A, ZFHX2, BCL2

Column: supp_gr.254987.119_Supplemental_Table_S1.xlsx-Supplemental_Table_S1A-Unnamed_23
Caption: Supplemental Material
Genes (939): SLC3A2, EXOC4, GRIP1, RAB3B, ANXA5, RAB11B, CDH2, CNIH3, CHD4, ANKS1B, SYNJ1, RPL3, DNAJC6, ERC2, NR3C2, RAP1B, TENM3, EIF4A3, BLTP1, STX1B, RPL8, HNRNPM, DLG3, TRIM9, PAFAH1B1, NGDN, KCND2, PFN2, NRG1, LRFN4, SNAP91, SRC, PCDH8, GRN, PPP2CA, PTPRA, SYT6, PLPPR4, RAB2A, NPY1R, STAT3, ATP6V1B2, RPL12, BTBD9, GRM1, CADM3, CLSTN1, RPS3A, OPRM1, RPS16, SLC6A17, PPP1R9A, PIN1, MYH10, KIF5A, RPH3A, FXR1, RPLP1, CALY, KCNJ6, RPS15A, DAGLA, KPTN, SCAMP1, SYT3, VTI1A, NETO1, CALD1, ACTB, TRIO, SH3GLB2, CDH6, LRFN1, EIF4EBP2, EPHA3, ATP1A3, GRIK2, PICK1, TACC3, LAMP1, CAPRIN1, ARHGEF2, PURA, FBXL20, RIMS2, PRKAR1B, GIT2, CANX, PPP2R2A, ARFGAP3, SV2A, MAP1LC3A, FZD9, PIP5K1C, LRRTM4, NR3C1, MYO9A, SACM1L, CDH13, IGF1R, PPFIA3, GUCY1B1, CDH11, ARFGAP1, AAK1, HPCA, SPTB, CALB2, NGEF, GRK3, HNRNPU, RPL34, GABRB1, NSG1, RNF10, CLSTN2, LRFN2, CLTC, GLRB, SCRIB, DGKZ, CRIPT, NEFL, FLRT3, MAGI3, RAB3C, DLG2, ABHD17A, TUBA1A, SYT5, KCNC2, YES1, NEFM, PPP3CC, HAPLN1, NPTX1, EIF5A, CTNNB1, CHRNB1, ITPR1, PDE4A, CPEB2, DRD4, SNAP29, CACNG4, GRIA2, NECTIN3, NTNG1, ADAM23, PSEN1, VPS11, ATP6V0C, EPHB1, GABBR1, FZD1, TIAM1, NUMB, SYNGAP1, SYNJ2, ADAM22, GIT1, RPL7, EIF4EBP1, OLFM1, AP1S2, GABRB2, OPHN1, RAB33B, APBA2, PPFIA4, RPL38, ATP6V1G1, CACNG7, RPS2, SCAMP5, CACNA2D1, CLCN3, DACT1, AKAP5, RPS20, RNF19A, RIMBP2, ARHGDIA, RPL36, PACSIN2, HNRNPD, ERBB2, NTRK3, NECTIN1, DCC, MYO5A, STX7, FBXO45, SVOP, IQSEC2, PCLO, PTPRF, CDH23, MARCKS, DNM1, SYNE1, MAL2, RGS14, NPTN, CPT1C, RPL29, GAD2, RAC1, KCNC4, PRKCA, RAB6A, VGF, ABI3, P2RX7, HTT, CYFIP2, STX12, CHRNA7, EFNA5, SEMA3A, SCG2, VPS45, EIF4G1, HNRNPH1, PRRT2, PCDH17, CBLN1, ARHGAP39, HRAS, LIN7C, VAPA, SPARCL1, RPL35A, APP, RPLP0, AKAP1, RTN4R, CHRNA4, LRRC7, NRP1, VCP, STON2, RPS27, CHRNA5, HNRNPK, LAMA4, ADORA3, EHD1, DVL3, GRIA4, CORO1A, APOE, EPS8, ARPC2, VPS35, DLG1, SRGN, IQSEC3, GRIK3, DLGAP3, MARCKSL1, RNF216, PPP3CA, NCAM1, UNC13C, NCS1, QKI, GRM3, PPP3R1, EIF4B, SEMA3F, RTN3, AKR1A1, RAP1A, LYN, VAMP2, ERC1, ABLIM3, WNT5A, EPHA4, CACNB1, SDCBP, PAK2, AKAP7, DNM1L, EIF4E, UNC13A, SLC6A4, NRP2, PRKCE, PRRT1, CTTN, CASK, ITGA2, DBNL, PTPRN2, STAU2, RPL32, SLITRK2, PRKCD, SEMA4B, RAB18, GRIP2, TMEM163, PSD2, ITSN1, CDK5, RTN4, GRIA3, SH3GL1, RPS11, RPL17, LAMB2, DBN1, GRIK1, NAPA, EEF1D, LRFN3, GABRB3, ACTC1, PLCB1, GNB5, SHANK2, AGAP3, EPS15, ARF6, CNTN1, CACNG8, RAB1B, PSEN2, RPL10, NRG3, PLD1, YWHAE, VAMP1, SEPTIN6, PPP1CA, SNCB, BCL11A, SLC16A7, RPS6, RAB26, MYO5B, PTPRO, KCNJ11, ARL8B, ROGDI, TRIM3, GRIA1, CACNG3, PLS3, BCAN, SLITRK1, HIP1R, VHL, AXIN1, LRRTM3, RPL14, SCN8A, NRXN3, ACTR3, LRRK2, MAP2K1, DICER1, EXOC3, SLC8A3, RPS18, SLC16A3, CDC42, RPS24, RPL13, RPL11, AKAP9, GRIK5, DGKE, TNR, RPL18A, PNKD, RPS10, RAB11A, NEFH, ERBIN, TUBB2B, MYO6, VCAN, RPS9, TNIK, RPL13A, STAU1, GPC4, STX16, PPP2R1B, SNAP47, RPL9, LRRTM2, LRRC4, PRKAR1A, HNRNPAB, CACNB4, MAPK3, PTPRS, PHB2, EXOC2, RPL7A, RPS25, ATP6V1H, ATP6V1C1, NLGN1, NPY, CDK5R1, PLXNC1, ERBB4, SFPQ, AGRN, GABRG2, RPL35, LAMA5, CLSTN3, TAOK2, APBB1, SYNGR1, ATP6V0A1, ABL2, SLC2A3, TENM4, IQSEC1, ARFGEF2, APBA1, RBMX, CRTC1, DVL1, GAP43, RPL10A, ARPC5L, MECP2, SHISA7, RPL30, FEZ1, ADRA2A, PICALM, CACNB2, SPARC, CALB1, RHOA, ACTR2, ADRB1, LPAR2, GPER1, ALDOC, RPS7, NTRK2, STXBP5, JAK2, RAB8A, PAK3, EPS15L1, ARF1, PTEN, STX3, ABI1, RHEB, CAMK4, SLC6A9, L1CAM, CNKSR2, RAPH1, SYNGR2, SNX1, CDH10, RPS13, RPS8, ATP6V1D, RPLP2, AP2M1, DNAJC5, ACTN2, TENT2, TNC, UBE3A, ADRB2, SV2B, FXYD6, ATP6V1E1, EEF1A2, FRMPD4, CPEB3, ARHGEF9, SIRT2, FYN, RPL18, TSPOAP1, NPTX2, SPTBN1, SGIP1, PORCN, STX1A, RPL15, RAB5A, ABHD17C, CACNA1C, NUMBL, NRGN, SYT4, GRK2, CYTH2, STX2, LZTS1, SLC16A1, CDKL5, PTN, ATP6AP1, KCNC1, GABRA2, KCNA2, ANXA1, CYFIP1, DPYSL3, HTR2A, EPHA7, KLHL17, OLFM2, ELAVL4, ATP2B2, PLCG1, MAGI2, AMPH, CAPZB, MAPK10, MAGI1, WLS, RPS6KB1, HOMER1, RAB3A, GPM6A, UBA52, SLC6A1, CAMK2B, AURKA, MPDZ, SHISA9, RGS7, NPTXR, SEPTIN11, SLC1A6, ITGB1, CRKL, GAD1, SYNPR, CLTB, MADD, GLRA2, DROSHA, PUM2, GAPDH, PUM1, CNR1, LAMC1, NF1, C1QL1, PRKN, FXR2, RELA, KALRN, CACNA1B, CNTNAP4, RPL37, RPL28, WASL, GRM7, ABL1, VPS33B, PPM1H, PPP2R1A, SNAP25, RPL37A, GRIK4, STXBP3, AKAP12, STX4, ARF4, CHRNB2, RPS28, STX6, OPRK1, KCNA3, DGKB, DPYSL2, SLC6A11, LZTS3, RAB8B, RPL4, SNAP23, CTNND2, C1QBP, NCKAP1, EPHB2, GPC1, RPL24, SIPA1L1, WFS1, ADD2, PLCB4, RPL26, NRN1, PTPRZ1, ATAD1, PPFIA2, DLG4, KCNQ5, SORCS3, ADCY1, FKBP1A, VPS18, ITGA3, STXBP4, KPNA1, GUCY1A1, KCNMB4, FZD4, SLITRK3, SYNPO, NSMF, ATP2B1, SLC18A2, YWHAZ, ATP6V0D1, KCNMA1, KCNAB2, PABPC1, CBLN2, PLCB3, PTPRD, RPS23, ATP8A1, SCN2A, ABR, MTOR, SEC22B, CAMK1, PLXND1, CADPS, TENM1, NRG2, AP3D1, VPS16, CNTNAP1, PARN, P2RY1, ATP2B4, MAPK1, CTBP1, DGKQ, CLTA, SEPTIN3, SPTAN1, PFN1, PPP1CC, ELAVL1, ATP6V1G2, SYP, ABHD17B, RPS6KC1, NCSTN, FARP1, NTN1, GRIPAP1, ADD3, BTBD8, EPN1, PTK2, KCNB1, PRKCI, SYN2, SGTA, SH3GL3, CUL3, CPLX1, APC2, PSD, RPS19, CPSF2, RAB14, RPL5, PSENEN, COMT, ZDHHC5, DLGAP2, DLGAP4, MPP2, RAB5C, GRID1, FMR1, IL1RAP, BIN1, BSN, MDGA2, RAB6B, PTK2B, ATG9A, ATP6V1F, ACTG1, CACNA1D, WASF3, NDRG1, GSK3B, EIF4G2, KPNA2, CHRM1, EEF2K, PHB1, STXBP5L, RPS21, RPL6, SLC29A1, BAIAP2, RAB5B, TANC2, HNRNPA3, ADAM10, DNM2, RPS14, CADM1, TUFM, SLITRK4, PRKACA, GRIN1, GABRA4, IGF1, YWHAH, NUFIP1, GABRA1, GRIN2A, DOCK10, CSPG5, LRRC4B, CLU, CNTN2, RPL27, FBXO2, PENK, RAB10, LRFN5, PCDH15, WNT7A, LGI1, CTTNBP2, MARK2, TSC2, FLOT2, PRKCB, CTBP2, DOCK1, BCAS1, RPS26, VAMP4, LRRC4C, DLG5, SLC6A8, WASF1, NLGN2, SNCA, SHISA6, ROCK2, DRP2, CTNNA2, SEPTIN7, WASF2, HSPA8, SHANK1, PLEKHG5, VAMP3, NAPB, RPS15, YWHAQ, STXBP1, SEPTIN8, CACNA1A, EEF2, ITPKA, ACHE, DNM3, CACNG2, NETO2, RPL31, PLEKHA5, USP46, RAPGEF4, CACNA1H, CPEB4, SHANK3, FLOT1, NLGN4X, BACE1, RAB35, NRCAM, RPL36A, KCNJ8, GRID2, TPD52, FLNA, VDAC1, ARL6IP5, CSNK2B, AGAP2, RPS3, PPP1R1B, EFNB2, EFNB3, RPL23A, PTPRT, MAPK14, RPL19, MDGA1, FUBP1, RAC3, WNK1, EIF3A, CLPTM1, DOCK7, SCN1A, SORT1, SLC8A2, RPS27A, USP8, RPS12, SKP1, NDRG2, TENM2, HIP1, PLXNA4, PAK1, INA, PCBP2, RAB4A, PPP1R9B, APH1A, PRR7, ARC, BEGAIN, DMD, GABBR2, SLC32A1, RPL23, LAMA2, ARHGEF7, ABHD6, TANC1, SLC17A6, GABRA5, SYN1, SRCIN1, GPC6, RAB7A, RIMS1, ABI2, SEMA4F, NRXN1, RPL27A, LPAR1, NCAN, RGS9, HNRNPA2B1, SLC17A7, EGLN1, VCPIP1, HOMER3, DGCR8, SYNGR3, ITGB5, RPSA, CACNA1E, PPP3CB, RPL22, EFNB1, PPFIBP2, ARHGAP44, CFL1, AP2B1, SYT11, NSF, CYTH1, ADORA2B, SLC1A2, ARRB2, KCNN2, ADD1, SYT1, ITGA5, NOS1AP, TTYH1, CHMP2B, TUBB, SYPL1, LRRTM1, SH3GL2, TERF2, PRKAR2B, KCNJ3, RPS4X, EIF2S1, DTNBP1, RIMS3, AP1G1, CRK, GIPC1, DLGAP1, GPHN, SLC8A1, SYT7, NAPG, RAB1A, PPFIA1, CAMKV, UNC13B, DAPK1, RPS5, LHFPL4, GDI2, DAG1, CNN3, PAK5, ELAVL2, DMXL2, YWHAG, CPLX2, PLAT, DNAJB1, TSC1, NLGN3, SPTBN2, EIF3B, CNIH2, ACTN1, SNAPIN, NBEA, RGS7BP, RAB21, DIAPH1, BCR

Column: supp_gr.254987.119_Supplemental_Table_S7.xlsx-Supplemental_Table_S7C-Supplemental_Table_S7C_Co-expression_network_of_ASD_genes_with_dnLoF_mutations_in_NPCs
Caption: Supplemental Material
Genes (212): PBX1, KDM1B, ERLIN1, PLXNB1, GIGYF1, HMMR, DNAAF9, INTS1, TNC, SORBS1, ANP32A, DUS1L, ATP1A1, PLXNA3, RALGAPB, HMGN2, KMT5B, ILF2, SYNGAP1, TNRC18, FAM91A1, PHF12, CTCF, SLC38A3, CELF4, JUP, SKIDA1, POLR3A, HERC1, SIK3, MYT1L, PHF21A, CUL3, BRWD1, DIP2A, NBEA, EMSY, BTAF1, LRRTM2, ARHGAP5, NF1, CBX4, C18orf54, EDEM3, GAREM1, KIF11, HEATR5B, ERBIN, SPEN, ASH1L, BLTP2, CUX2, DGKD, BTRC, NEDD9, APH1A, MED13L, TSPOAP1, WDFY3, PRPF8, ASXL3, IQGAP2, ADSS2, AHDC1, RCBTB1, PPP1R7, PTEN, IRF2BPL, AKAP9, RUNDC3B, DSCAM, ANK2, BTBD9, CORO2B, CDC42BPB, MTMR12, LTN1, SETD2, CDC73, CRTC2, KIAA0232, PTMS, TMEM132B, RANBP2, KDM6B, RIMBP2, BSDC1, GIGYF2, SRGAP2, CELF2, FOXO6, KCNQ2, OSBPL8, DGCR8, SEMA6A, IGSF3, CHM, EP300, FBXW5, KDM4B, BRSK1, ADAMTS9, SLC33A2, DPP4, KMT2A, DHX57, BRSK2, HECTD4, SH2B1, UNC79, CHD2, DYRK1A, DMWD, PLEKHO1, BCLAF1, KLHL7, STXBP1, EPHB2, SHANK2, FAM169A, MGRN1, SPAST, FBH1, DDX3X, KMT2C, NFIB, RELN, NOP53, DST, MED13, REPIN1, FARP1, HECTD1, KAT6A, GABRB3, FAM168B, RPS6KA3, AP4E1, JARID2, THSD7A, FGD4, DESI2, L1CAM, RIMS1, STAM, MYO9B, MDN1, NINL, RBMX, AP1G2, RNF38, NEXMIF, MEGF6, TMEM131, MSL2, CFAP410, CKAP5, SRPK2, FBXW11, BAZ2B, RNF213, NIN, SKI, TANC2, SETD5, RFX7, RUNDC1, CECR2, LRP6, CSMD2, NAA15, ELAVL2, SLC6A1, FOXP1, DENND5A, PHF3, ARHGAP44, SCN2A, KLC1, FAM8A1, STMN4, BIRC6, DVL3, SPRY2, CSTF2T, ATP13A3, GRIA2, BTBD6, ADNP, ARID1B, SPTBN1, CHD8, CEP120, DOT1L, ENTPD6, PHF2, JAKMIP1, GPRIN1, PRKAR1B, PRR14L, BCL11A, AMOTL1, CIC, DIP2C, MECP2, MAP3K14, NAXD, CC2D1A, EP400, HIVEP3, ANKRD11, POGZ

Column: supp_gr.254987.119_Supplemental_Table_S7.xlsx-Supplemental_Table_S7C-Unnamed_1
Caption: Supplemental Material
Genes (232): MTUS1, PHF2, NIN, TCF20, NFIB, UBR3, PEX11B, ZC3H4, SORBS1, HIVEP3, HEATR5B, ZNF292, SKIC3, TCF3, KLHDC10, SLC6A1, RFX7, PPP1R7, LRRFIP1, SMARCC2, STRIP1, BLTP2, GPRIN1, TCF12, LRRTM2, TWF2, PBX1, KAT6A, NOTCH1, JUP, SPEN, LDB1, NOP53, NACC1, ITSN1, KDM6B, KLC1, CBX4, XKR6, NLGN4X, RIMBP2, UBR5, CTCF, PHF12, MED13, RUNDC3B, SYNGAP1, RALGAPB, MEAK7, SRCAP, KDM4B, CHD8, EPHB2, SRRM2, FAM168B, PTMS, FBH1, FRYL, PTEN, IGSF3, ERBIN, RNF38, SKI, TMEM131, POLRMT, SETD5, MECP2, DNAAF9, TNC, SLIT2, CELF4, THSD7A, RNF146, RIMS1, TANC2, DST, MTMR12, GRIA2, PHF3, FOXO6, SRGAP2, CC2D1A, STXBP5, SIK3, CASP8AP2, PHF21A, NBEA, KMT2A, MUC12, FAM177A1, SETD2, MGRN1, HECTD4, NEXMIF, UBAP2, IRF2BPL, WNT7B, INTS1, PCSK2, SPRY2, PLXNB1, KDM3A, SOX5, ZNF490, PATJ, SPTBN1, ASXL3, PRPF8, EDEM3, KIAA0232, REPIN1, HECTD1, PRKAR1B, FAM8A1, MDN1, SPAST, BTRC, PRR14L, GAREM1, LRP6, SLC35A3, PLEKHO1, TSPOAP1, RUNDC1, XPO4, ZWILCH, KREMEN1, MYT1L, USF3, ST3GAL6, TMEM132B, EP300, SPRED2, RASSF7, SCARA3, CDC73, ANK2, CORO2B, TRIM37, SLC33A2, SHANK2, STXBP1, STMN4, CTBP2, CPD, DIP2C, ZC3H11A, NINL, BTBD6, DYRK1A, NSD2, CELF2, NEDD9, UNC79, OSBPL8, TAF4, TAOK2, HERC1, TRIO, LTN1, KMT2C, EP400, PSD3, PLXNA3, SRPK2, ZNF598, MAK, RANBP2, WDFY3, RCBTB1, TPT1, GABRB3, XRN1, BRSK1, DGKD, VCPIP1, CIC, OXR1, URB1, JARID2, ELAVL2, EZR, KDM5B, DVL3, TTK, ZMYND11, ZNF462, IQGAP2, MYO9B, ENTPD6, JAKMIP1, REXO1, SEMA6A, SMAP2, SH2B1, STARD9, SCN2A, SCNN1D, PITPNA, TRIP11, TLK2, DUS1L, KMT5B, BRSK2, ENTR1, NF1, ZNF853, POLR3A, STAM, AMOTL1, RPS6KA3, POGZ, ZFHX3, RNF213, ILF2, DGCR8, CECR2, L1CAM, SLC25A39, KIF21A, ZC3H18, RBMX, RELN, KIF11, PMM2, GIGYF1, TNRC18, TNRC6B, FBXW11, FKBP15, DMWD, UBN2

Column: supp_gr.254987.119_Supplemental_Table_S7.xlsx-Supplemental_Table_S7D-Supplemental_Table_S7D_Co-expression_network_of_epilepsy_genes_with_dnMis_mutations_in_interneurons
Caption: Supplemental Material
Genes (76): OBSL1, PACS2, GABBR2, MAN1A2, FAM227A, CDC25B, NFE2L1, CLCN4, SLC1A2, ARSA, FRMD4A, TUBA1A, PHLDB1, LETM1, SLC8A1, NLGN2, KCNQ3, KCNT1, NFASC, OSBPL5, MAPT, FGF12, PACS1, DPP7, AGPAT3, PKD1, ABR, SCN2A, ATXN2L, SLIT1, FASN, AKAP6, NCOR2, CREBBP, ABAT, CSMD2, MAPK8IP1, TRMT9B, KMT2B, IQSEC2, ATP1A3, EEF1A2, BCR, SMARCA2, GABRB1, CPNE8, ANKRD24, DNM1, RALGAPA1, CUX2, RETREG2, ASXL1, BASP1, MAST1, KMT2D, CACNA1A, OSBPL7, CACNA1C, C1QTNF6, GRIN1, CACNA1E, DIP2C, CARS2, RFX3, RALGPS1, PLXNA1, MEF2C, MAN2A2, ANK3, ACTB, GABRB3, GNAO1, GPHN, CAP2, TENT4B, RANGAP1

Column: supp_gr.254987.119_Supplemental_Table_S7.xlsx-Supplemental_Table_S7D-Unnamed_1
Caption: Supplemental Material
Genes (75): PACS2, RHOBTB2, FZR1, MTOR, MAPT, STK36, GABRB3, CAP2, CREBBP, CSMD2, PLXNB2, YWHAG, SPG7, OSBPL5, STARD7, RALGPS1, CARS2, SMARCA2, MEF2C, GNAO1, ATXN2L, PACS1, FRMD4A, SLC1A2, RETREG2, OBSL1, MAST1, FGF12, ATP1A3, EEF1A2, ANKRD24, RNF213, TUBB2A, MAPK8IP1, NFASC, PTPRT, PKD1, CACNA1E, IQSEC2, OSBPL7, TRIO, RALGAPA1, ARSA, TUBA1A, LETM1, NLGN2, TENT4B, CACNA1A, SLIT1, RFX3, PLXNA1, MAN2A2, TRMT9B, PTPRO, SCN2A, KCNT1, SLC8A1, DNM1, TMEM132A, DPP7, KMT2B, WDR19, GABRB1, GRIN1, PLCG1, RANGAP1, GABBR2, PHLDB1, PRNP, MAN1A2, CACNA1C, NCOR2, FASN, KCNQ3, IFT54

Column: supp_gr.254987.119_Supplemental_Table_S7.xlsx-Supplemental_Table_S7E-Supplemental_Table_S7E_Co-expression_degree_in_the_NPC_network_of_ASD_genes_with_dnLoF_mutations
Caption: Supplemental Material
Genes (298): CC2D1A, DMWD, ANK2, TCF12, TNRC18, MDN1, CUL3, TSPOAP1, INTS1, AMOTL1, ARHGAP44, EP300, MED13L, SIK3, DIP2A, FOXP1, UBR3, FAM168B, PHF3, GIGYF2, RANBP2, KLHDC10, ASXL3, CPD, CORO2B, FBH1, ELAVL2, KMT5B, BLTP2, ENTR1, ATP13A3, KIF21A, SLIT2, ZNF490, ZC3H4, TRIM37, CSMD2, TNC, RPS6KA3, MTMR12, PLXNA3, WDFY3, REPIN1, XPO4, KMT2A, FARP1, TCF20, CSTF2T, MYO9B, BTBD6, FAM91A1, KDM4B, SETD2, SCARA3, RIMS1, HEATR5B, BTAF1, L1CAM, MAK, THSD7A, DST, STXBP1, SYNGAP1, NFIB, TRIP11, MAP3K14, ASH1L, MSL2, ADNP, RUNDC3B, EPHB2, ENTPD6, SH2B1, OSBPL8, DUS1L, CDC42BPB, ZWILCH, MUC12, ADAMTS9, RELN, ITSN1, EMSY, ATP1A1, MEAK7, SKIC3, SEMA6A, ERBIN, SLC38A3, PMM2, TRIO, SLC25A39, NINL, AKAP9, CELF4, TMEM131, ZNF462, DNAAF9, CTBP2, KMT2C, NOTCH1, MECP2, NAA15, ZC3H11A, BTRC, RALGAPB, GAREM1, IRF2BPL, GPRIN1, NLGN4X, KDM1B, BIRC6, SLC33A2, USF3, TAF4, SPTBN1, CKAP5, SMAP2, KDM5B, STRIP1, BTBD9, KDM3A, XKR6, BAZ2B, PPP1R7, SRRM2, DGKD, ZNF598, BRSK2, FAM177A1, MED13, STAM, CBX4, MGRN1, PATJ, FAM169A, REXO1, SOX5, ZNF292, HIVEP3, PCSK2, SRGAP2, PHF12, KCNQ2, TWF2, SCNN1D, HERC1, CFAP410, CTCF, PBX1, PEX11B, ANP32A, NACC1, SHANK2, CHM, KREMEN1, FBXW5, BSDC1, FOXO6, SKI, URB1, EP400, UBAP2, ARHGAP5, TTK, KIAA0232, CASP8AP2, DGCR8, SPAST, KAT6A, AP1G2, TNRC6B, BRWD1, POLRMT, ERLIN1, RFX7, SPEN, FRYL, HECTD1, RNF38, C18orf54, SORBS1, SLC35A3, JARID2, CEP120, SRCAP, DPP4, KDM6B, NAXD, KLHL7, EDEM3, UBR5, DHX57, IGSF3, CUX2, CECR2, CHD2, TAOK2, RIMBP2, NBEA, BCLAF1, AHDC1, DESI2, AP4E1, STMN4, ILF2, ARID1B, RASSF7, DOT1L, LDB1, LRP6, ST3GAL6, SETD5, PLXNB1, DENND5A, UNC79, TLK2, TANC2, RBMX, MEGF6, OXR1, EZR, PTEN, XRN1, STXBP5, TCF3, APH1A, HMGN2, ZC3H18, NSD2, BCL11A, SKIDA1, KIF11, FGD4, SCN2A, DVL3, POLR3A, IQGAP2, NOP53, PLEKHO1, HECTD4, NF1, NEDD9, PHF21A, FKBP15, WNT7B, TPT1, UBN2, LTN1, SPRED2, FAM8A1, FBXW11, PRPF8, ANKRD11, ADSS2, JAKMIP1, CRTC2, PHF2, RCBTB1, LRRTM2, POGZ, JUP, CDC73, DDX3X, GRIA2, SLC6A1, STARD9, VCPIP1, CELF2, NEXMIF, KLC1, RNF146, ZMYND11, SMARCC2, NIN, TMEM132B, PTMS, CIC, DIP2C, DYRK1A, PRKAR1B, RNF213, PRR14L, GABRB3, GIGYF1, SRPK2, MTUS1, DSCAM, HMMR, PITPNA, ZFHX3, BRSK1, ZNF853, RUNDC1, PSD3, CHD8, SPRY2, LRRFIP1, MYT1L

Column: supp_gr.254987.119_Supplemental_Table_S7.xlsx-Supplemental_Table_S7F-Supplemental_Table_S7F_Co-expression_degree_in_the_interneuron_network_of_epilepsy_genes_with_dnMis_mutations
Caption: Supplemental Material
Genes (94): GABBR2, AGPAT3, RFX3, MAPT, PLCG1, OSBPL7, PHLDB1, SLC8A1, GABRB1, CPNE8, ANKRD24, CLCN4, MAST1, CACNA1A, ATXN2L, MTOR, MAPK8IP1, SCN2A, CACNA1E, BASP1, STK36, KCNQ3, ANK3, RNF213, RALGPS1, RANGAP1, YWHAG, CACNA1C, LETM1, SLIT1, PLXNA1, MEF2C, DPP7, ACTB, KMT2D, RALGAPA1, ASXL1, NCOR2, MAN1A2, DNM1, TMEM132A, MAN2A2, GPHN, ATP1A3, WDR19, OSBPL5, PACS1, KCNT1, PACS2, KMT2B, ARSA, CDC25B, PRNP, SLC1A2, IFT54, FAM227A, NFASC, STARD7, PTPRO, GRIN1, OBSL1, TUBA1A, FASN, PKD1, PTPRT, CARS2, GNAO1, TENT4B, RHOBTB2, C1QTNF6, ABR, FGF12, DIP2C, ABAT, CREBBP, IQSEC2, RETREG2, TUBB2A, NFE2L1, CUX2, SMARCA2, CSMD2, AKAP6, EEF1A2, BCR, GABRB3, TRMT9B, SPG7, CAP2, FZR1, NLGN2, TRIO, FRMD4A, PLXNB2

Column: supp_gr.254987.119_Supplemental_Table_S6.xlsx-Supplemental_Table_S6A-Unnamed_1
Caption: Supplemental Material
Genes (300): ABAT, REEP1, SFXN1, SLC44A5, IGLON5, GNAO1, HEXIM1, EEF1A2, OLFM2, MPPED2, RUSC1, SCN3B, ACTL6B, SRCIN1, HS3ST1, KCNQ2, CA14, DLG2, RAB9B, DSCAM, PPFIA2, GEMIN5, APLP1, ISLR2, TCEAL6, KIAA1549L, PAK5, SYNGR3, CPNE5, JPH3, MICU3, CUEDC2, SCRT2, FOXO6, NFIB, ZCCHC18, HECTD2, NRXN3, CAMK2N1, GABRB3, BHLHE22, DAGLB, SFXN5, NPTX1, RAB3A, CALB2, CNIH2, ZC3HC1, MANEAL, SLCO3A1, CLSTN3, KMT2E, TMEM169, SSBP4, RASL10B, NKAIN4, SLC25A23, SOX3, KCNJ10, C1orf226, DLG4, BCL7B, DISP3, DIRAS1, CD200, RTN1, MPPED1, RAI2, SPIRE2, VSTM2A, NRSN2, GPR22, PCSK1N, CADM3, SPRYD7, CNR1, BCAT1, VAT1, KIF1A, TMEM132B, CSDC2, RALYL, GAP43, FAM169A, RGS17, KCNN1, SEMA4F, C10orf88, RGS20, UBE2QL1, L1CAM, ECI1, DUSP3, SOBP, C18orf21, ETV1, SIRT3, RBFOX3, ETV5, STMN2, INA, PLEKHB2, GNG7, NCAM1, NEUROD2, SCG2, KHDRBS3, SYBU, TAOK3, PCGF5, INPP5F, ALDOC, TAF9B, ARL4D, CELF4, AP1S2, SYT1, AMPH, ZBTB45, SYT5, SVOP, EMX1, TCEAL1, TRIM46, SYNGR1, XPR1, ENO2, MAP2, SPOCK1, PPP2R2B, TTYH1, TUB, LRRN2, ELMOD1, LRRC4, PRKCB, AGAP2, GDPD1, NDRG2, ERC2, NYAP1, FAM20C, PTPRO, JPH4, ORAI2, INHBB, PTMS, PRKAR1B, KPTN, C7orf25, ING2, PSMG3, CPT1A, CPLX2, ASIC1, SST, HAUS2, DPYSL2, SULT4A1, ZHX2, PCSK2, FRS3, SLIT1, STMN3, TMEM130, TUBB4A, CADPS, LRFN5, GPR85, AHI1, TMEM179, SLC12A5, SALL1, UCHL1, USP11, CELF6, RASGRP1, SH3GL2, PIANP, MAPRE3, MAPT, DLK1, RGS5, GLRA2, SEZ6L, DUSP26, HMGCLL1, DPP6, NRSN1, GNG3, ATXN7L1, PHYHIPL, NALF1, DAB1, CACNB1, BCORL1, SOX9, TMEFF2, HAPSTR1, PLCB1, CBX4, TRIM35, MAMLD1, IGSF21, ACTB, SEZ6, PRDM8, EPHB1, STK32B, LRRN1, RTL8B, STXBP1, RIMS2, DUSP4, DUSP1, RAB3B, NFIA, PSD, LIPG, DACH1, SLC45A1, NAP1L3, ZDHHC2, ANKS1B, GPRIN1, ACTR3B, SEZ6L2, ALG3, MAP3K10, NDN, THEM4, RAB33A, MMP15, ZNF667, TUBB2A, NAPB, MLC1, TRIM67, MTMR7, FEZF2, ASRGL1, TMEM229B, MAPK8IP2, NFIX, ATP2B2, BMERB1, RHOBTB2, RELN, SERINC2, CCDC91, MASP1, SSTR2, SYN1, ABHD6, CHRNB2, GRIA1, LACTB, SFRP1, TBR1, SHISAL1, DMAC2, AMER3, SV2A, TMEM59L, ATP1A3, GDAP1L1, RNF208, INSYN1, CRMP1, B4GALNT1, MPP2, SCG5, PTPN5, SHISA2, ALG14, CUX1, REEP2, GRIA2, RNF157, CDH4, NRXN2, PSAT1, ATP6V1G2, TPPP, PNMA2, ACVR1B, DCC, NAT14, PDE2A, SPCS3, SNAP25, VSTM2L, SYP, NXPH4, SCRN1, CDON, REC8, NLGN3, NTRK3, MLLT11
